Paper: PMC8602250
Source: Rummagene, which extracts columns of genes from supplementary tables. Genes are given as human symbols even where the study used another organism, and not in the table's order.

Column: 41598_2021_Article_1876.nxml--Gene
Caption: Using WES, we analyzed 30 families with mid-frequency HL, which represented 4.95% of all GJB**2**  Pathogenicity evaluation of 16 variants based on in-depth ACMG HL guideline application in 15 probands with mid-frequency SNHLCOL4A5DIAPH1MYO7AMYO15AOTOGLTECTATMC1TMPRSS3TSPEAR
Genes (9): COL4A5 TECTA OTOGL MYO7A TSPEAR DIAPH1 MYO15A TMC1 TMPRSS3
